Paper: PMC3125476
Gene lists read by software from the paper's tables and supplementary files (Rummagene). Names were converted to human gene symbols, whatever the organism studied; row order is not kept.

Column: NIHMS297077-supplement-2.xlsx-Sheet1-Supplementary_Table_7_Location_and_functional_consequence_of_SNPs_in_genes_from_the_PSP_GWAS_signals
Caption: non-synonymous SNPs in close proximity to and highly correlated with the top GWA SNPs (**Supplementary Table 7**)
Genes (9): BMS1 CD8B EIF2AK3 EXOC2 IRF4 MAPT MOBP SLCO1A2 STX6
